Paper: PMC7691099
Source: Rummagene, which extracts columns of genes from supplementary tables. Genes are given as human symbols even where the study used another organism, and not in the table's order.

Column: 40364_2020_248_MOESM1_ESM.docx-0-Gene
Caption: for the detection of ECa or Barrett’s Esophagus using DNA methylation-based biomarkers (Additional Table **1**)  Additional file 1: Additional Table 1 – List of The Genes Considered for This Study. Additional Table 2 – Primers sequences and qMSP conditions for each gene studied in tissues samples. Additional Fig. 1 – Boxplots with all points of COL14A1 (a), GPX3 (b) and ZNF569 (c) relative methylation levels in the pT stage groups (pT1 n = 16, pT2 n = 14, pT3/pT4 n = 58). *** p < 0.001. Additional Fig. 2 – Boxplots with all points of COL14A1 (a), GPX3 (b) and ZNF569 (c) relative methylation levels in the pN stage groups (pN0 n = 39, pN1 n = 17 pN2 n = 21, pN3 n = 11)
Genes (18): B3GAT2 CASZ1 CCNA1 CDH13 COL14A1 EPB41L3 GPX3 ING2 PAX1 STK3 TFPI2 TWIST1 VIM ZNF345 ZNF418 ZNF569 ZNF582 ZNF793
